Paper: PMC7843495
Source: Rummagene, which extracts columns of genes from supplementary tables. Genes are given as human symbols even where the study used another organism, and not in the table's order.

Column: bsr-41-bsr20203481.nxml--Genes_name
Caption: mrDEGs network. Next, we analyzed the interactive results of TF-mrDEGs and miRNA-hub network, respectively (**Table 5**)  Hub mrDEGs of coregulated by miRNAs and TFsNRP1, FN1NRP1, RHOQDDR2, RHOQNRP1FN1DDR2RHOQEFNA3
Genes (9): BGN COL5A2 DDR2 EFNA3 FN1 NRP1 RHOQ SEMA3A SEMA3F

Column: bsr-41-bsr20203481.nxml--TF
Genes (25): ARID4B BCL11A BCL11B CREB3L1 CTBP2 DRAP1 GATAD2A HDGF KLF8 MAZ MBD1 MLLT1 MXD4 SP2 TGIF2 TSHZ1 WT1 ZBTB7A ZFP2 ZNF2 ZNF324 ZNF423 ZNF580 ZNF589 ZNF610

Column: bsr-41-bsr20203481.nxml--Hub_mrDEGs_1
Genes (5): DDR2 EFNA3 FN1 NRP1 RHOQ
